Paper: PMC12711845
Source: Rummagene, which extracts columns of genes from supplementary tables. Genes are given as human symbols even where the study used another organism, and not in the table's order.

Column: fimmu-16-1711579.nxml-Table_1-Enzyme
Genes (5): KDM6B, TET2, UHRF1, KAT8, DOT1L
